Gene lists read by software from the paper's tables and supplementary files (Rummagene). Names were converted to human gene symbols, whatever the organism studied; row order is not kept.

Genes (16): PRSS1, PTGES, PIK3CG, IL6, XIAP, JUN, GSK3B, SLC6A4, RARA, APP, CALM1, ESR2, RELA, ADRA1D, CCNB1, F7
Column: tcr-13-10-5616-supplementary.pdf-0-Unnamed_0

Paper: PMC11543056
